Paper: PMC4011491
Gene lists read by software from the paper's tables and supplementary files (Rummagene). Names were converted to human gene symbols, whatever the organism studied; row order is not kept.

Column: v1.xml-Table_3-gene_name
Genes (17): MMP10, MMP16, MMP20, MMP8, MMP14, MMP12, MMP17, MMP1, MMP24, MMP3, MMP13, MMP9, MMP7, MMP2, MMP15, MMP21, MMP11
